Paper: PMC10933491
Source: Rummagene, which extracts columns of genes from supplementary tables. Genes are given as human symbols even where the study used another organism, and not in the table's order.

Column: 41467_2024_46285_MOESM5_ESM.xlsx-List_of_epigenetic_regulators-Genes; 41467_2024_46285_MOESM6_ESM.xlsx-sgRNA_epigenetic_libarary-Unnamed_2; 41467_2024_46285_MOESM10_ESM.xlsx-Fig1E-I-Figure_1G_1; 41467_2024_46285_MOESM10_ESM.xlsx-Fig1E-I-Figure_1G_2; 41467_2024_46285_MOESM10_ESM.xlsx-Fig1E-I-Figure_1G_3; and 8 more
Genes (84): SMARCD2, SMARCAL1, HDAC9, HDAC7, PROM1, DNMT3A, PHF1, BRD4, SETDB1, SOX9, SETD9, SMARCA4, SUZ12, SMARCA2, EZH2, HDAC2, HDAC5, EHMT2, KMT2C, HDAC1, HDAC11, LRIG1, KRT20, AEBP2, HDAC10, EP300, DNMT3B, ASH1L, SETD2, EZH1, DNMT1, BRD2, PRDM2, KMT2D, SMARCB1, SMARCD3, DOT1L, PPP1R12C, SMARCC2, SETD1A, AEBP1, NSD1, SET, BRD7, BRD1, BRD9, SMARCA5, EHMT1, SIRT6, SIRT5, EED, KMT2B, HDAC3, SMARCC1, JARID2, KMT2A, HDAC4, BRD8, SETD5, SIRT1, SETD6, SETD3, SMARCD1, SMARCA1, SIRT4, BCL6, SETD1B, SETD7, SIRT3, RBBP4, SIRT2, SETDB2, SMARCE1, KMT5A, SMARCAD1, SETD4, SIRT7, SETBP1, DNMT3L, HDAC8, KMT2E, BRD3, CCR5, HDAC6

Column: 41467_2024_46285_MOESM10_ESM.xlsx-Fig1E-I-Figure_1I; 41467_2024_46285_MOESM10_ESM.xlsx-Fig2C-G-Unnamed_32; 41467_2024_46285_MOESM10_ESM.xlsx-Fig3D-I-Figure_3E; 41467_2024_46285_MOESM10_ESM.xlsx-Fig3D-I-Unnamed_12; 41467_2024_46285_MOESM10_ESM.xlsx-Fig3D-I-Unnamed_16
Genes (85): SETD3, PROM1, KMT2E, CTRL, HDAC2, EP300, EED, BRD7, SMARCD1, SIRT4, SMARCA1, PHF1, LRIG1, SIRT3, SIRT6, KMT2C, SETD6, BRD2, SMARCC2, SETD1A, EHMT2, KMT2D, EZH2, EZH1, SMARCA2, HDAC11, BRD1, HDAC9, SIRT7, SMARCA4, SMARCAL1, SIRT1, KMT2B, RBBP4, PPP1R12C, SET, EHMT1, AEBP2, HDAC3, CCR5, DNMT1, SMARCA5, JARID2, SUZ12, SMARCD2, HDAC4, HDAC6, SMARCB1, KMT5A, SMARCC1, HDAC10, DNMT3B, SIRT5, BCL6, BRD8, SETD7, NSD1, SMARCAD1, SMARCE1, PRDM2, SETD4, DNMT3L, HDAC8, SIRT2, HDAC5, KMT2A, ASH1L, SMARCD3, SETD9, DOT1L, SETD5, SOX9, SETDB2, SETD1B, HDAC1, AEBP1, SETD2, SETDB1, HDAC7, KRT20, BRD4, SETBP1, DNMT3A, BRD9, BRD3

Column: 41467_2024_46285_MOESM10_ESM.xlsx-SFig2B-E-Figure_S2D_1; 41467_2024_46285_MOESM10_ESM.xlsx-SFig2B-E-Figure_S2D_2; 41467_2024_46285_MOESM10_ESM.xlsx-SFig2B-E-Figure_S2D_3; 41467_2024_46285_MOESM10_ESM.xlsx-SFig3B-J-Figure_S3B_2; 41467_2024_46285_MOESM10_ESM.xlsx-SFig3B-J-Figure_S3C_2; and 1 more
Genes (7): CCR5, LRIG1, PROM1, CTRL, SOX9, PPP1R12C, KRT20

Column: 41467_2024_46285_MOESM10_ESM.xlsx-Fig3D-I-Unnamed_2
Genes (11): SOX9, DPP4, MUC2, RGMB, CA2, ASCL2, LGR5, SMOC2, KRT19, CDCA7, KRT20

Column: 41467_2024_46285_MOESM10_ESM.xlsx-Fig4B_C_D_F_G_H-Unnamed_21
Genes (165): ACE2, SLC67A1, SMIM24, SLC51A, PRR13, PRAP1, SGK1, FTH1, CDKN1A, CLDN15, CLDN3, CST3, CRIP1, DPEP1, BIRC3, SLC15A1, C19orf33, PDZK1, OAT, AKR1A1, KRT20, PEPD, TMEM37, DHRS7, MT-ND2, ASS1, MPST, DGAT1, HPGD, PLAC8, AOC1, ESPN, CD74, ACE, ANXA4, ARL4A, VAMP8, NHERF1, ACAA1, HLA-A, MT-ND5, SULT1A2, MYH14, MEP1A, KRT8, ISG15, REEP6, IL32, RHOC, B2M, HLA-DQB1, GLRX, MS4A8, CYB5A, MDK, TCN2, TM4SF5, SLC5A1, CPO, SEMA3B, HLA-DRB1, CFDP1, PCK2, FUOM, PCK1, CYP3A5, SLC51B, SPINT1, LEAP2, ANPEP, PHGR1, RTN4, HLA-DRA, SLC7A7, MISP, KHK, CBR1, NAPRT, MT-CO1, FAM3B, PRSS3, CDHR2, CD68, BLOC1S1, FBP1, CIDEB, FCGRT, GUCA2A, MALL, MTTP, HSD17B2, MAF, S100A14, SLC39A5, DHRS11, ATOX1, ZFP36, FTL, ADIRF, HLA-DRB5, KRT19, CYP2D6, TMEM176A, ENPEP, CDHR5, FBXW5, XPNPEP2, MYO1A, TMEM220, HLA-C, SULT1A1, MGAM, CNDP2, CREB3L3, SCIN, DEFA5, PDK4, EZR, ALPI, DNASE1, PSME2, SERPINA1, MVP, CLDN4, CTSD, ALDOB, FABP6, TMBIM6, TMEM176B, SAT1, LDHA, AKR7A3, ATP1A1, PBLD, SMPDL3A, AQP3, MYL12B, SDCBP2, UBC, BLVRB, LGALS3BP, HSD17B11, FABP2, CMBL, TDP2, PMP22, AMN, GPX4, PTGR1, HEBP1, EDF1, GUK1, CYBRD1, TMEM120A, MME, AGPAT2, FABP1, SLC26A3, HHLA2, GDA, CES2, SAT2, IFI27, SLC6A8, CHP2
